Source: Rummagene, which extracts columns of genes from supplementary tables. Genes are given as human symbols even where the study used another organism, and not in the table's order.

Genes (11): BUB1B, CCNB1, CCNB2, CDC20, CDC25A, CDC45, CDK1, E2F1, ESPL1, PTTG1, TTK
Column: 12885_2014_5118_MOESM8_ESM.xlsx-Sheet1-Gene_Name
Caption: file 7: Table S5. The KEGG terms “Cell Cycle” (n = 11/124; enrichment = 5.**8**)  Additional file 8: Table S6: Enrichment for differentially expressed genes following docetaxel chemotherapy plus ADT within the KEGG pathway “Cell Cycle”. List of down-regulated genes enriched within the KEGG (Kyoto Encyclopedia of Genes and Genomes) [26] term “Cell Cycle” with at least 2-fold expression and FDR < 0.05. (FC = fold change). (XLSX 41 KB)

Genes (564): ABCC4, ABHD11, ACACB, ACOT11, ACOX2, ACSM1, ACSM3, ACTC1, ADAM22, ADAM33, ADAM7, ADAMTS4, ADCY5, ADCYAP1R1, ADGRL2, ADM2, ADRB1, AGR2, AGT, AGTRAP, AJUBA, AK5, ALDH1A2, ALDH3A1, ALPK2, ALS2CL, AMACR, AMPD2, ANGPT2, ANKRD35, ANO7, APLN, ARHGDIG, ARHGEF25, ARHGEF26, ARSH, ASB2, ASF1B, ASPA, ASPM, ASRGL1, ATAD2, ATOH8, ATRNL1, AURKB, BANK1, BCL11A, BCL2, BDH2, BEND3, BIRC5, BLM, BMP4, BPIFB2, BUB1B, C1QTNF7, C1orf116, C9orf152, CA11, CA3, CALML3, CAMK2N1, CAMKK2, CAMKV, CARTPT, CBLN1, CBS, CBX7, CCDC8, CCK, CCL11, CCL22, CCNB1, CCNB2, CCNP, CDC20, CDC25A, CDC45, CDCA2, CDCA3, CDCA5, CDCA8, CDHR1, CDK1, CENPA, CENPE, CENPF, CENPM, CENPU, CEP55, CERS4, CES1, CFD, CH25H, CHI3L1, CHIT1, CHODL, CHP2, CHRDL1, CHRNA2, CITED1, CLCA2, CLCA4, CLDN3, CLEC18C, CLEC3A, CLGN, CLIC6, CLIP3, CLSPN, CMYA5, CNRIP1, CNTN1, COCH, COL17A1, COL21A1, COL27A1, COL4A6, COL7A1, CPB1, CPVL, CPZ, CREB3L4, CRYBG1, CSPG5, CSRP2, CUX2, CX3CL1, CXADR, CXCL12, CYBRD1, CYP26A1, CYP3A5, CYP4B1, CYP4F12, CYP4F8, CYS1, DACT3, DBNDD1, DCN, DEGS1, DEPDC1B, DHCR24, DHCR7, DIAPH3, DIRAS2, DIRAS3, DLGAP5, DMKN, DNAH5, DOCK3, DSC3, DTL, DUOX1, DUOX2, DUOXA1, E2F1, EBP, ECRG4, ECT2, EDNRA, EFCAB12, EIF4EBP1, ELL2, ELOVL5, EME1, ENPP6, EPB41L4B, EPHA10, ESPL1, ESR1, ESRP1, ESRP2, EXO1, EYA4, EZH2, F5, FAIM2, FAM111B, FAM162B, FAM174B, FASN, FAT2, FAXDC2, FBLN1, FGFR2, FHOD3, FLNC, FLRT2, FLRT3, FOXF1, FOXI1, FOXN1, FOXO4, FOXQ1, FRMD6, FRMPD3, FRZB, FYB2, FZD7, GABRE, GABRP, GAL, GALNT7, GATA3, GCNT1, GDF15, GGT7, GJB1, GJB3, GJB5, GLB1L2, GLDC, GLI2, GLI3, GLIS1, GLT8D2, GMNN, GNAO1, GPC3, GPR15LG, GPR160, GPR87, GPRASP1, GPT2, GRIK5, GSTM2, GSTM3, GSTM5, GTSE1, H2AX, HABP2, HGD, HIF3A, HJURP, HLF, HMBS, HMGB3, HMMR, HMX3, HOMER2, HOXD11, HOXD13, HPGD, HPN, HPX, HR, HSD17B13, HSPB6, HSPB8, HTR3C, ID1, ID3, ID4, IDI1, IGFL3, INA, INSIG1, IQGAP2, IQGAP3, ISL1, ITGA8, JPH4, JPT1, KCNJ3, KCNN2, KIAA1210, KIF18B, KIF20A, KIF4A, KIFC1, KLF5, KLK12, KLK15, KLK2, KLK3, KNOP1, KRT1, KRT13, KRT14, KRT15, KRT16, KRT17, KRT18, KRT23, KRT4, KRT5, KRT6A, KRT7, L3MBTL4, LAD1, LAMB3, LAYN, LDB3, LDLR, LGR6, LIPF, LMAN1L, LMNB1, LRFN5, LRRIQ1, LTBP4, LTF, LY6D, MAOA, MARCKSL1, MASP1, MBOAT2, MCCC2, MCM10, MEIS1, MEIS2, MELK, MESP1, MFAP4, MIPEP, MKI67, MKX, MLC1, MMP10, MMP11, MMP9, MOXD1, MPC2, MPPED2, MROH7, MTARC1, MUC12, MUC17, MUC4, MYBL2, MYBPC1, MYH11, MYL1, MYO6, MYOC, MYOCD, MYOZ3, NAB2, NCAM2, NDNF, NECTIN3, NEIL3, NEK2, NELL2, NFATC4, NLGN3, NME1, NMUR1, NOVA1, NPY, NPY4R, NR2F1, NRK, NSG1, NTRK3, NUF2, NUSAP1, NVL, NXPE4, NXPH3, NYNRIN, ODC1, OGN, OLFM4, OLFML1, OLFML3, OR51E2, ORM1, ORM2, OSR1, OSR2, P2RY2, PADI3, PAK1IP1, PALS2, PBK, PCDH11X, PCDH18, PCDH7, PCLAF, PCP4L1, PDE11A, PDE5A, PDGFRA, PDIA2, PDIA5, PDPN, PEG10, PER3, PEX10, PGAP6, PGC, PGM5, PGR, PID1, PIMREG, PLA2G4D, PLCH2, PLEKHH2, PLTP, PMEPA1, POLB, POLQ, POTEI, PPM1H, PPP1R14B, PPP1R3C, PRC1, PRKCB, PRNP, PRR36, PRRX1, PRRX2, PTCHD1, PTGDS, PTGES, PTPRT, PTPRU, PTTG1, PYCR1, PYGM, RAB34, RAB37, RAB38, RAB3B, RAPGEFL1, RARG, RARRES2, RCAN2, RERGL, REXO5, RGS11, RHCG, RIC3, RND3, RNF207, ROR2, RPRM, RRM2, RUMY2, S100A14, S100A2, SAMD11, SAPCD2, SCARA3, SCD, SCGB1D2, SCPEP1, SEC14L2, SEMA3D, SEMA5A, SEPTIN3, SERPINA11, SERPINB3, SERPINB4, SERPINB5, SERPINI1, SGCE, SGO1, SHF, SIM2, SKA3, SLC12A8, SLC14A1, SLC16A2, SLC22A17, SLC25A10, SLC25A18, SLC26A2, SLC27A2, SLC27A6, SLC29A2, SLC45A2, SLC45A3, SLC4A4, SLC5A4, SLC6A20, SLC8A1, SLITRK3, SLITRK5, SLITRK6, SMCO4, SMOC1, SMR3B, SMS, SNAI2, SNAP25, SORD, SOX15, SOX4, SPC24, SPDEF, SPEG, SPOCK3, SPRR1B, SPTBN2, SQLE, SRMS, SSPN, ST3GAL5, ST8SIA1, STAC, STC1, STC2, STEAP1, STEAP4, STYK1, SULT1C2, SULT1C3, SYCP2, SYNDIG1, SYNE4, SYNGR1, TACC3, TCEAL2, TCF21, TEDC2, TEF, TERT, TFCP2L1, TK1, TM7SF2, TMC5, TMEM125, TMEM130, TMEM132A, TMEM200B, TMEM35A, TMEM97, TMIE, TMPRSS2, TMSB15A, TNFAIP2, TNS4, TOP2A, TP63, TPD52, TPX2, TRIB3, TRIM29, TRIP13, TRO, TROAP, TRPM4, TSPAN1, TTC39A, TTC6, TTK, TUBA1C, UAP1, UBE2C, UBE2T, VIPR2, VSNL1, WDR93, WFDC2, WNT7B, ZDHHC9, ZNF185, ZNF217, ZNF516, ZNF750, ZWINT
Column: 12885_2014_5118_MOESM3_ESM.xlsx-refcoding_tax_pre_vs_post-Gene_ID
Caption: <0.05 in response to docetaxel plus ADT (Figure 1A, Table 2 and Additional file **3**)  Additional file 3: Table S3: Differentially expressed genes. Differentially-expressed genes associated with docetaxel plus ADT (FDR < 0.05). (XLSX 46 KB)

Genes (562): ABCC4, ABHD11, ACACA, ACACB, ACOT11, ACOX2, ACSM1, ACSM3, ACTC1, ADAM22, ADAM33, ADAM7, ADAMTS4, ADCY5, ADCYAP1R1, ADGRL2, ADM2, ADRB1, AGR2, AGT, AGTRAP, AJUBA, AK5, ALDH1A2, ALDH3A1, ALPK2, ALS2CL, AMACR, AMPD2, ANGPT2, ANKRD35, ANO7, APLN, ARHGDIG, ARHGEF25, ARHGEF26, ARSH, ASB2, ASF1B, ASPA, ASPM, ASRGL1, ATAD2, ATOH8, ATRNL1, AURKB, BANK1, BCL11A, BCL2, BDH2, BEND3, BIRC5, BLM, BMP4, BPIFB2, BUB1B, C1QTNF7, C1orf116, C9orf152, CA11, CA3, CALML3, CAMK2N1, CAMKK2, CAMKV, CARTPT, CBLN1, CBS, CBX7, CCDC8, CCK, CCL11, CCL22, CCNB1, CCNB2, CCNP, CDC20, CDC25A, CDC45, CDCA2, CDCA3, CDCA5, CDCA8, CDHR1, CDK1, CENPA, CENPE, CENPF, CENPM, CENPU, CEP55, CERS4, CES1, CFD, CH25H, CHI3L1, CHIT1, CHODL, CHRDL1, CHRNA2, CITED1, CLCA2, CLCA4, CLDN3, CLEC18C, CLEC3A, CLGN, CLIC6, CLIP3, CLSPN, CMYA5, CNRIP1, CNTN1, COCH, COL17A1, COL21A1, COL27A1, COL4A6, COL7A1, CPB1, CPVL, CPZ, CREB3L4, CSPG5, CSRP2, CUX2, CX3CL1, CXADR, CXCL12, CYBRD1, CYP26A1, CYP3A5, CYP4B1, CYP4F12, CYP4F8, CYS1, DACT3, DBNDD1, DCN, DEGS1, DEPDC1B, DHCR24, DHCR7, DIAPH3, DIRAS2, DIRAS3, DLGAP5, DMKN, DNAH5, DOCK3, DSC3, DTL, DUOX1, DUOX2, DUOXA1, E2F1, EBP, ECRG4, ECT2, EDNRA, EFCAB12, EIF4EBP1, ELL2, ELOVL5, EME1, ENPP6, EPB41L4B, EPHA10, EPPK1, ESPL1, ESR1, ESRP1, ESRP2, EXO1, EYA4, EZH2, F5, FAIM2, FAM111B, FAM162B, FAM174B, FASN, FAT2, FAXDC2, FBLN1, FGFR2, FHOD3, FLNC, FLRT2, FLRT3, FOXF1, FOXI1, FOXN1, FOXO4, FOXQ1, FRMD6, FRMPD3, FRZB, FXYD1, FYB2, FZD7, GABRE, GABRP, GAL, GALNT7, GATA3, GCNT1, GDF15, GGT7, GJB1, GJB3, GJB5, GLB1L2, GLDC, GLI2, GLI3, GLIS1, GLT8D2, GMNN, GNAO1, GPC3, GPR15LG, GPR160, GPR87, GPRASP1, GPT2, GRIK5, GSTM2, GSTM3, GSTM5, GTSE1, H2AX, HABP2, HGD, HIF3A, HJURP, HLF, HMBS, HMGB3, HMMR, HMX3, HOMER2, HOXD11, HOXD13, HPGD, HPN, HPX, HR, HSD17B13, HSPB6, HSPB8, HTR3C, ID1, ID3, ID4, IDI1, IGFL3, INA, INSIG1, IQGAP2, IQGAP3, ISL1, ITGA8, JPH4, JPT1, KCNJ3, KCNN2, KIF18B, KIF20A, KIF4A, KIFC1, KLF5, KLK12, KLK15, KLK2, KLK3, KNOP1, KRT1, KRT13, KRT14, KRT15, KRT16, KRT17, KRT18, KRT23, KRT4, KRT5, KRT6A, KRT7, L3MBTL4, LAD1, LAMB3, LAYN, LDB3, LDLR, LGR6, LIPF, LMAN1L, LMNB1, LRFN5, LRRIQ1, LTBP4, LTF, LY6D, MAOA, MARCKSL1, MASP1, MBOAT2, MCCC2, MCM10, MEIS1, MEIS2, MELK, MESP1, MFAP4, MIPEP, MKI67, MKX, MLC1, MMP10, MMP11, MMP9, MOXD1, MPC2, MPPED2, MROH7, MTARC1, MUC12, MUC17, MUC4, MYBL2, MYBPC1, MYH11, MYL1, MYO6, MYOC, MYOCD, MYOZ3, NAB2, NANOGP8, NCAM2, NDNF, NECTIN3, NEIL3, NEK2, NELL2, NFATC4, NLGN3, NME1, NMUR1, NOVA1, NPY, NR2F1, NRK, NTRK3, NUF2, NUSAP1, NVL, NXPE4, NXPH3, NYNRIN, ODC1, OGN, OLFM4, OLFML1, OLFML3, OR51E2, ORM1, ORM2, OSR1, OSR2, P2RY2, PADI3, PAK1IP1, PBK, PCDH11X, PCDH18, PCDH7, PCLAF, PCP4L1, PDE11A, PDE5A, PDGFRA, PDIA2, PDIA5, PDPN, PEG10, PER3, PEX10, PGAP6, PGC, PGM5, PGR, PID1, PIMREG, PLA2G4D, PLCH2, PLEKHH2, PLTP, PMEPA1, POLB, POLQ, POTEI, PPM1H, PPP1R14B, PPP1R3C, PRC1, PRKCB, PRNP, PRRX1, PRRX2, PTCHD1, PTGDS, PTGES, PTPRT, PTPRU, PTTG1, PYCR1, PYGM, RAB34, RAB37, RAB38, RAB3B, RAPGEFL1, RARG, RARRES2, RCAN2, RERGL, RGS11, RHCG, RIC3, RND3, RNF207, ROR2, RPRM, RRM2, RUMY2, S100A14, S100A2, SAMD11, SAPCD2, SCARA3, SCD, SCGB1D2, SCPEP1, SEC14L2, SEMA3D, SEMA5A, SEPTIN3, SERPINA11, SERPINB3, SERPINB4, SERPINB5, SERPINI1, SGCE, SGO1, SHF, SIM2, SKA3, SLC12A8, SLC14A1, SLC16A2, SLC22A17, SLC25A10, SLC25A18, SLC26A2, SLC27A2, SLC27A6, SLC29A2, SLC45A2, SLC45A3, SLC4A4, SLC5A4, SLC6A20, SLC8A1, SLITRK3, SLITRK5, SLITRK6, SMCO4, SMOC1, SMR3B, SMS, SNAI2, SNAP25, SORD, SOX15, SOX4, SPC24, SPDEF, SPEG, SPOCK3, SPRR1B, SPTBN2, SQLE, SRMS, SSPN, ST3GAL5, ST8SIA1, STAC, STC1, STC2, STEAP1, STEAP4, STYK1, SULT1C2, SULT1C3, SYCP2, SYNDIG1, SYNE4, SYNGR1, TACC3, TBC1D7, TCEAL2, TCF21, TEDC2, TEF, TERT, TFCP2L1, TK1, TM7SF2, TMC5, TMEM125, TMEM130, TMEM132A, TMEM200B, TMEM35A, TMEM97, TMIE, TMPRSS2, TMSB15A, TNFAIP2, TNS4, TOP2A, TP63, TPD52, TPX2, TRIB3, TRIM29, TRIP13, TRO, TROAP, TRPM4, TSPAN1, TTC39A, TTC6, TTK, TUBA1C, UAP1, UBE2C, UBE2T, UHRF1, VIPR2, VSNL1, WDR93, WFDC2, WNT7B, ZDHHC9, ZNF185, ZNF217, ZNF516, ZNF750, ZWINT
Column: 12885_2014_5118_MOESM3_ESM.xlsx-refcoding_tax_pre_vs_post-Symbol

Paper: PMC4301544
